Source: Rummagene, which extracts columns of genes from supplementary tables. Genes are given as human symbols even where the study used another organism, and not in the table's order.

Genes (13): MT-ND5 MT-ND4 MT-CO3 MT-CO2 MT-CO1 MT-ND4L MT-CYB MT-ND1 MT-ATP6 MT-ND3 MT-ND6 MT-ND2 MT-ATP8
Column: evac147.nxml--Gene; evac147_supplementary_data.docx-1-Locus
Caption: beetle mitogenome may or may not have inferred the same phylogenetic topology (fig. 3; **table 2**)  Summary Statistics of Protein-coding and Ribosomal RNA Genes for Phylogenetic UtilityATP6ATP8COX1COX2COX3CYTBND1ND2ND3ND4ND4LND5ND6rrnLrrnS

Paper: PMC9576211
